Gene lists read by software from the paper's tables and supplementary files (Rummagene). Names were converted to human gene symbols, whatever the organism studied; row order is not kept.

Genes (386): ABRACL, ACAT2, ACKR3, ACTA2, ACTB, ACTC1, ACTG1, ACTG2, ACTN1, ACTR3, ADAM12, ADAMTS5, ADAMTS6, ADAMTS9, ADD3, ADGRA2, AHCYL1, AMIGO2, ANXA1, ANXA2, ANXA3, ANXA6, ANXA8L1, APELA, APOE, APP, ARL4D, ARPC5, ASPN, ATP1B1, ATP5MC1, ATP7B, B2M, BAMBI, BCAM, BMP4, BMPR2, BRI3, BST2, C12orf57, C12orf75, CACYBP, CALD1, CALR, CAP1, CAVIN1, CCN1, CCN2, CCNB1, CCT2, CCT3, CCT4, CCT5, CCT7, CD248, CD44, CD63, CD82, CD99, CDKN1C, CDKN2A, CEP44, CFI, CHD4, CIRBP, CKB, CLDN6, CLU, CNN2, CNN3, COBLL1, COL14A1, COL1A1, COL1A2, COL21A1, COL3A1, COL5A1, COL5A2, COL6A2, COL9A3, COMT, COPZ2, COTL1, CPED1, CRABP1, CRABP2, CRIM1, CRIP2, CRISPLD2, CRYAB, CTSB, CTSH, CTSV, CUL1, CYCS, DAB2, DACT1, DCN, DDIT4, DDR2, DDX21, DIAPH2, DKK1, DKK2, DLK1, DMD, DMKN, DSC2, DSC3, DSG2, DSP, EBNA1BP2, EDNRA, EEF1E1, EFEMP1, EIF3I, EIF4EBP1, EMILIN1, ENAH, ENO1, ERRFI1, ETS1, EVA1B, EZR, FABP5, FBLN1, FBN2, FDPS, FIBIN, FKBP10, FKBP3, FLNA, FLNB, FLRT2, FMOD, FN1, FREM1, FRZB, FST, FXYD5, FXYD6, GALNT2, GAPDH, GATA5, GNG11, GOLGA7, GPC3, GPX1, GRN, GSN, GSTA4, GUCY1A1, GULP1, H1-2, H4C3, HACD1, HAND2, HAS2, HEY1, HGF, HMGCS1, HPCAL4, HSDL2, HSP90AA1, HSP90AB1, HSPA8, HSPB6, HSPD1, HSPE1, ID1, ID2, ID4, IDH1, IFI16, IFITM3, IGFBP3, IGFBP4, IL6ST, IQGAP1, ITM2B, ITM2C, IVNS1ABP, JPT1, KCNK6, KCTD16, KDR, KLHDC8B, KPNA2, KRT18, KRT19, KRT8, LDHB, LEPROTL1, LGALS1, LGALS3, LGALS3BP, LGALS8, LHFPL6, LMO4, LRATD2, LRP2, LRRN3, LSM5, LTBP4, LUM, MACROH2A1, MAGED2, MALSU1, MAN1A1, MARCKS, MDH1, MDK, MEST, MFAP4, MFSD11, MGP, MLLT11, MMP14, MMP2, MRPL12, MSMO1, MT2A, MYH9, MYL12A, MYL12B, MYL7, MYL9, MYLK, NAXE, NCAM1, NEBL, NES, NEXN, NICOL1, NLRP1, NME1, NNMT, NOP16, NPNT, NPW, NPY, NR3C1, NREP, NUDC, NUPR1, ODC1, OGFRL1, OLA1, OLR1, P3H1, P4HA2, PA2G4, PAICS, PARM1, PCOLCE, PCP4, PDCD4, PDLIM1, PDLIM5, PDPN, PEG10, PFKP, PHACTR2, PITX2, PKIA, PKIG, PLAGL1, PLAT, PLD3, PLN, PLPP1, PLS3, PLTP, PNRC1, PODXL, PPA1, PRDX1, PRDX6, PRELID1, PRICKLE1, PROS1, PRSS23, PRSS35, PTK7, PTMS, PUM3, PXDN, RAN, RANBP1, RBP7, RGCC, RGS4, RHOU, RIMS1, RPL35, RPS27L, RSL1D1, RSRP1, S100A10, SAMD11, SARAF, SCRG1, SEC31A, SELENBP1, SELENOP, SEMA3C, SERF2, SERINC3, SERPINF1, SESN3, SET, SEZ6L2, SFRP1, SFRP2, SGK1, SKIL, SLC2A1, SLC40A1, SLC7A7, SLIRP, SLIT3, SMIM3, SMTNL2, SNAI2, SNCAIP, SNRPA1, SNRPF, SNRPG, SOSTDC1, SPARC, SQLE, SQSTM1, SRPX, SSBP1, STK26, STMN2, STX4, SVIL, SYNPO2, TAC3, TAGLN, TCF12, TENT5A, TERF1, TFPI2, TGFB1, TGFBI, TGFBR3, THY1, TIMCC, TIMP1, TMEM14B, TMEM176A, TMEM176B, TMPO, TNFRSF12A, TNNC1, TNNT1, TNNT2, TPM1, TPM2, TPM3, TPM4, TSC22D1, TSPAN3, TSPAN5, TTC3, TUBA1B, TUBA1C, TUBB, TUBB4B, TUBB6, TXN, UGP2, UPK3B, VCAN, VCL, VLDLR, WDR1, WSB1, YBX1, YIPF5, ZCCHC24, ZFHX4, ZNF704, ZYX
Column: mmc2.xlsx-SC6-gene_id

Genes (271): ABLIM1, ABRACL, ACKR3, ACTB, ACTG2, ACTN1, ACTR3, ADAMTS5, ADAMTS9, ALCAM, ANXA1, ANXA2, APOE, AQP1, ARGLU1, ARL4D, ARPC5, ATP1A1, ATP1B3, ATP7B, B2M, BAMBI, BASP1, BAX, BCAM, BCHE, BDNF, BEX1, BMP4, C12orf75, CALD1, CALM1, CALM2, CAP1, CAVIN3, CCBE1, CCDC80, CCT5, CCT6A, CD248, CD44, CD63, CDKN1A, CEBPD, CEMIP, CENPF, CFI, CKB, CLDN6, CLEC11A, CLIC1, CNN1, COL11A1, COL1A1, COL1A2, COL21A1, COL3A1, COL5A1, COL5A2, COL6A1, COL6A2, COL9A3, COLEC12, COMT, COPZ2, CPE, CRABP2, CRISPLD2, CSRP2, CXCL12, CYCS, DCN, DHRS9, DKK1, DLK1, DMKN, DNAAF2, DOCK11, DPYSL3, DSP, DSTN, DYNLL1, EFNB2, EMP3, EZR, FABP5, FBN2, FIBIN, FMO1, FN1, FRAS1, FRZB, FST, FTL, FXYD6, GABARAPL1, GABRA2, GALNT1, GASK1B, GJA1, GLIPR1, GNG11, GPM6A, GUCY1A1, GULP1, H2AJ, H2AZ1, HAND1, HGF, HMGA2, HPCAL4, HSDL2, HSP90AA1, HSPA5, HSPA8, HSPB6, HSPB7, HSPD1, HSPE1, ID1, ID2, ID3, IFITM3, IGFBP3, IGFBP5, IGFBP7, IL6ST, JPT1, KCTD16, KDELR2, KDELR3, KDR, KIF13A, KLK5, KRT18, KRT19, LDHB, LGALS1, LGALS8, LMCD1, LRP2, LRRN3, LSAMP, LUM, MAB21L2, MAGED2, MAN1A1, MAP1B, MARCKS, MARCKSL1, MATN2, MDK, MEST, MFAP4, MGP, MGST1, MME, MT-ATP8, MT-ND4L, MYL6, MYLIP, NDN, NELL1, NFIB, NLRP1, NME4, NNMT, NPNT, NPW, NPY, NSG1, OGFRL1, OGN, OLFML1, P4HA1, PA2G4, PAPPA, PARM1, PBX3, PCP4, PDLIM1, PEG10, PKIA, PKIG, PKM, PLA2G2A, PLAC9, PLAT, PLD3, PLN, PLPP3, PLTP, PMP22, POSTN, PRDX1, PROCR, PRSS23, PRSS35, PTGIS, PTGS1, PTN, PXK, RAMP2, RBP1, REEP1, RGS4, ROR1, RPS27L, RPS4Y1, RSPO3, RTN4, S100A11, S100A6, SAMD11, SARAF, SCD, SELENOM, SELENOP, SERF2, SERINC3, SERINC5, SERPINE2, SERPINF1, SFRP2, SLC16A3, SLC40A1, SLIT2, SLIT3, SMARCD3, SOSTDC1, SPARC, SPRR2F, SPRY1, ST6GAL1, STMN1, STMN2, SULF1, SYNPO2, TAC3, TAGLN, TAGLN2, TENT5A, TFPI, TFPI2, TGFB1I1, TGFBI, TM4SF1, TMEM141, TMSB4X, TNFAIP3, TNNI1, TNNT1, TPM1, TPM3, TPM4, TPT1, TRIM24, TSC22D1, TSPAN3, TSPAN5, TSPO, TUBA1C, TUBB6, TXN, VCAN, VCL, WASF1, WDR1, YIPF5, YWHAZ, ZFHX4
Column: mmc2.xlsx-SC7-gene_id

Genes (1161): AASDHPPT, AATF, ABLIM1, ABRACL, ACAT2, ACKR3, ACSL3, ACSL4, ACTA2, ACTB, ACTC1, ACTG1, ACTG2, ACTN1, ACTN4, ACTR2, ACTR3, ADAM12, ADAM15, ADAMTS5, ADAMTS6, ADAMTS9, ADD3, ADGRA2, AEBP1, AHCYL1, AKAP12, AKR1B10, ALCAM, ALKBH7, AMIGO2, AMOTL1, ANAPC11, ANAPC16, ANKRD1, ANKS1B, ANLN, ANP32B, ANP32E, ANTXR1, ANTXR2, ANXA1, ANXA2, ANXA3, ANXA4, ANXA5, ANXA6, ANXA8L1, AOPEP, AP2S1, APELA, APLP1, APLP2, APOE, APP, AQP1, ARGLU1, ARHGAP11A, ARHGDIB, ARL4D, ARL6IP1, ARPC2, ARPC5, ARSI, ASCC3, ASH2L, ASPHD1, ASPM, ASPN, ATAD2, ATF3, ATP10D, ATP1A1, ATP1B1, ATP1B3, ATP5MC1, ATP5PF, ATP7B, AURKA, AURKB, B2M, B3GALT2, BAG2, BAMBI, BARD1, BASP1, BAX, BCAM, BCAT1, BCHE, BCO2, BDKRB1, BDNF, BEX1, BEX2, BEX3, BIRC5, BLCAP, BMP4, BMPR2, BNC1, BNIP3, BRI3, BSG, BST2, BUB1, BUB1B, BUB3, BZW1, C12orf57, C12orf75, C1orf21, C7, CA11, CACYBP, CADM1, CALD1, CALM1, CALM2, CALR, CALU, CAP1, CAPN2, CAPNS1, CARHSP1, CAV2, CAVIN1, CAVIN3, CBLN2, CBX1, CBX3, CBX5, CCBE1, CCDC146, CCDC184, CCDC3, CCDC34, CCDC80, CCN1, CCN2, CCN4, CCNA2, CCNB1, CCNB2, CCND1, CCT2, CCT3, CCT4, CCT5, CCT6A, CCT7, CD200, CD248, CD44, CD63, CD81, CD82, CD83, CD9, CD99, CDC20, CDCA2, CDCA3, CDCA8, CDCP1, CDH1, CDH11, CDH2, CDH3, CDK1, CDK5RAP2, CDKN1A, CDKN1C, CDKN2A, CDKN2B, CDKN3, CDON, CEBPD, CEMIP, CENPA, CENPE, CENPF, CENPK, CENPM, CENPN, CENPU, CENPW, CEP44, CEP55, CFI, CFL1, CHAC1, CHCHD10, CHCHD2, CHD4, CHRDL2, CHRM2, CHSY1, CILP, CIP2A, CIRBP, CKAP2, CKAP2L, CKAP4, CKAP5, CKB, CKS1B, CKS2, CLDN6, CLEC11A, CLIC1, CLIC3, CLIC4, CLSPN, CLTB, CLU, CMC2, CMTM3, CNIH4, CNN1, CNN2, CNN3, CNOT7, CNTNAP4, COBLL1, COL11A1, COL14A1, COL15A1, COL1A1, COL1A2, COL21A1, COL3A1, COL4A1, COL4A2, COL5A1, COL5A2, COL6A1, COL6A2, COL6A3, COL8A2, COL9A3, COLEC12, COLGALT1, COMMD4, COMMD6, COMT, COPZ2, CORO1C, COTL1, COX17, COX7C, CPE, CPED1, CRABP1, CRABP2, CRB2, CREB3L1, CRIM1, CRIP2, CRISPLD2, CRLS1, CRYAB, CSE1L, CSRP1, CSRP2, CSTB, CTSB, CTSH, CTSV, CUL1, CXADR, CXCL12, CYCS, CYSTM1, CYYR1, DAB2, DACT1, DAP, DBF4, DCN, DDIT4, DDR2, DDX21, DDX39A, DEGS1, DEK, DEPDC1, DHRS9, DIAPH2, DIAPH3, DIO3, DKK1, DKK2, DLGAP5, DLK1, DMD, DMKN, DNAAF2, DNAJC22, DNAJC9, DNMT1, DOCK11, DPH3, DPP4, DPYSL3, DSC2, DSC3, DSG2, DSP, DSTN, DTYMK, DUSP1, DYNLL1, DYNLT1, EAPP, EBNA1BP2, ECT2, EDN3, EDNRA, EEF1E1, EFEMP1, EFEMP2, EFNA1, EFNB2, EGFL6, EGFLAM, EIF3I, EIF3M, EIF4B, EIF4EBP1, EIF4G2, EIF5B, ELOVL5, EMC7, EMILIN1, EMP2, EMP3, ENAH, ENDOD1, ENO1, ENY2, EPAS1, ERBB4, ERRFI1, ETS1, ETS2, EVA1B, EXOSC8, EXT1, EZH2, EZR, F2R, F3, FABP5, FADS2, FAM114A1, FAM177A1, FANCI, FBLN1, FBLN2, FBLN5, FBN1, FBN2, FBXO2, FBXO25, FBXO5, FDPS, FEN1, FERMT2, FGFR1, FHL1, FHL2, FIBIN, FILIP1, FILIP1L, FIS1, FKBP10, FKBP3, FKBP7, FLNA, FLNB, FLRT2, FLRT3, FLT1, FMO1, FMOD, FN1, FRAS1, FREM1, FREM2, FRMD4B, FRZB, FSCN1, FST, FSTL1, FSTL3, FTH1, FTL, FXR1, FXYD5, FXYD6, FZD6, G2E3, GABARAPL1, GABRA2, GADD45B, GALNT1, GALNT2, GALNT7, GAPDH, GASK1B, GATA5, GBP1, GCA, GCFC2, GCNT2, GEM, GFPT2, GGH, GINS2, GJA1, GLIPR1, GLIPR2, GLO1, GMNN, GNAI1, GNAS, GNB2, GNB4, GNG11, GNG5, GOLGA7, GPC3, GPM6A, GPX1, GPX4, GRN, GSN, GSTA4, GTSE1, GUCY1A1, GULP1, GYPC, H1-2, H1-3, H1-4, H2AJ, H2AX, H2AZ1, H2AZ2, H4C3, HACD1, HAND1, HAND2, HAS2, HBEGF, HCFC1R1, HEBP2, HELLS, HEY1, HGF, HIF1A, HIGD1A, HINT1, HJURP, HK1, HLX, HMGA1, HMGA2, HMGB1, HMGB2, HMGB3, HMGCS1, HMGN2, HMGN3, HMMR, HNRNPA1, HNRNPA2B1, HNRNPA3, HNRNPD, HNRNPH3, HNRNPR, HOOK1, HP1BP3, HPCAL4, HSBP1L1, HSDL2, HSP90AA1, HSP90AB1, HSP90B1, HSPA4, HSPA5, HSPA8, HSPB1, HSPB6, HSPB7, HSPD1, HSPE1, HSPH1, ID1, ID2, ID3, ID4, IDH1, IER3, IFI16, IFITM2, IFITM3, IFT25, IGDCC3, IGFBP3, IGFBP4, IGFBP5, IGFBP7, IL11RA, IL18, IL1R1, IL6ST, ILK, INHBA, INKA1, IQGAP1, ISL1, ISLR, ISYNA1, ITGA1, ITGA3, ITGA5, ITGA8, ITGAV, ITGB1, ITGB3BP, ITM2B, ITM2C, IVNS1ABP, JPT1, JUN, JUNB, KALRN, KCNK6, KCNN2, KCTD12, KCTD16, KDELR2, KDELR3, KDR, KHDRBS1, KIF11, KIF13A, KIF18A, KIF20A, KIF20B, KIF21A, KIF22, KIF23, KIF2C, KIF4A, KIF5B, KIFC1, KLF6, KLHDC8B, KLK5, KNL1, KNSTRN, KPNA2, KRT10, KRT18, KRT19, KRT8, LAMA5, LAMB1, LAMC1, LBH, LBR, LDHA, LDHB, LDOC1, LEPROTL1, LGALS1, LGALS2, LGALS3, LGALS3BP, LGALS8, LHFPL6, LHX9, LIMA1, LIMCH1, LIMS1, LMCD1, LMNA, LMNB1, LMO4, LMOD1, LOX, LOXL1, LOXL2, LPP, LRATD2, LRP2, LRRC1, LRRC17, LRRC32, LRRC59, LRRN3, LRRN4, LSAMP, LSM3, LSM4, LSM5, LTBP4, LUM, LY6H, MAB21L2, MACROH2A1, MAD2L1, MAGED1, MAGED2, MALSU1, MAN1A1, MAP1A, MAP1B, MAP4, MAPRE1, MARCKS, MARCKSL1, MATN2, MBNL1, MCM4, MCM7, MDC1, MDFI, MDH1, MDK, ME1, MELK, MEST, MFAP4, MFGE8, MFSD11, MGP, MGST1, MGST3, MIS18BP1, MKI67, MLLT11, MME, MMP14, MMP2, MND1, MRC2, MRPL12, MRPL33, MSMO1, MSN, MSRB3, MT-ATP8, MT-ND4L, MT2A, MTCH1, MTHFD2, MXRA5, MXRA8, MYADM, MYEF2, MYH10, MYH9, MYL12A, MYL12B, MYL6, MYL7, MYL9, MYLIP, MYLK, MYO10, MYRF, MZT1, NASP, NAV1, NAXE, NCAM1, NCAPD2, NCAPG, NCAPG2, NCAPH, NDC80, NDN, NEBL, NECTIN2, NEK2, NEK6, NEK7, NELL1, NEO1, NES, NETO2, NEXN, NFIB, NFKBIZ, NHERF1, NICOL1, NID1, NID2, NLRP1, NME1, NME4, NMU, NNMT, NOP16, NOP58, NPM1, NPNT, NPPB, NPTN, NPW, NPY, NR3C1, NRBP1, NREP, NRP1, NRP2, NSG1, NUCKS1, NUDC, NUF2, NUPR1, NUSAP1, NXPH2, ODC1, OGFRL1, OGN, OLA1, OLFML1, OLFML3, OLR1, ORC6, OST4, OSTC, P3H1, P3H4, P4HA1, P4HA2, P4HB, PA2G4, PAICS, PALLD, PALS1, PAPPA, PARD6B, PARM1, PARP1, PARVA, PBK, PBX3, PCBD1, PCDH10, PCDH18, PCLAF, PCNA, PCOLCE, PCP4, PCSK1N, PDCD4, PDCD5, PDE1A, PDGFRA, PDHX, PDIA3, PDLIM1, PDLIM2, PDLIM3, PDLIM5, PDLIM7, PDPN, PEA15, PEG10, PELO, PENK, PERP, PFKP, PFN1, PGK1, PHACTR2, PHF19, PHLDA1, PHLDA3, PHLDB2, PHTF2, PICALM, PIMREG, PITX2, PKHD1L1, PKIA, PKIG, PKM, PLA2G12A, PLA2G2A, PLAC9, PLAGL1, PLAT, PLD3, PLEKHA1, PLK1, PLK2, PLLP, PLN, PLOD1, PLOD2, PLP2, PLPP1, PLPP3, PLS3, PLTP, PMP22, PNRC1, PODXL, POLE4, POSTN, PPA1, PPFIBP1, PPIA, PRCD, PRDX1, PRDX6, PRELID1, PRICKLE1, PRKCI, PRNP, PROCR, PROS1, PRR11, PRSS23, PRSS35, PSAT1, PSIP1, PSMA4, PSMA7, PSRC1, PTGES3, PTGIS, PTGS1, PTK7, PTMA, PTMS, PTN, PTP4A1, PTPN11, PTPRF, PTTG1, PTX3, PUM3, PXDN, PXK, PYCR1, QSOX1, RAB11FIP1, RAB23, RAB31, RAB32, RAB33A, RAC1, RACGAP1, RACK1, RAD21, RAD51AP1, RAD51C, RAI14, RAMP2, RAN, RANBP1, RASSF7, RBMX, RBP1, RBP7, RCAN1, RCN1, RCN3, REC8, REEP1, REXO2, RGCC, RGS1, RGS2, RGS4, RGS5, RHNO1, RHOBTB3, RHOC, RHOU, RHPN2, RIMS1, RIMS2, RNF19A, ROR1, RPAIN, RPL11, RPL12, RPL13, RPL13A, RPL22L1, RPL23, RPL23A, RPL26, RPL34, RPL35, RPL37, RPL5, RPL7, RPL7A, RPL9, RPS12, RPS14, RPS15A, RPS23, RPS24, RPS27L, RPS3, RPS3A, RPS4X, RPS4Y1, RPS8, RPS9, RRAS, RRBP1, RRM1, RRM2, RSL1D1, RSPO2, RSPO3, RSRP1, RSU1, RTL8C, RTN3, RTN4, S100A10, S100A11, S100A13, S100A6, SACK1D, SAE1, SAMD11, SARAF, SAT1, SBDS, SCD, SCG2, SCRG1, SDC2, SEC11C, SEC31A, SELENBP1, SELENOM, SELENOP, SELENOW, SEMA3C, SEMA3E, SERF2, SERINC3, SERINC5, SERPINB9, SERPINE1, SERPINE2, SERPINE3, SERPINF1, SERPING1, SERPINH1, SESN3, SET, SEZ6L2, SFRP1, SFRP2, SGK1, SGO1, SGO2, SH3BGRL3, SKA2, SKA3, SKIL, SLC16A10, SLC16A3, SLC25A4, SLC2A1, SLC34A2, SLC39A10, SLC39A6, SLC39A8, SLC40A1, SLC7A7, SLIRP, SLIT2, SLIT3, SLMAP, SLPI, SMARCD3, SMC2, SMC4, SMIM3, SMTNL2, SNAI2, SNAP23, SNCA, SNCAIP, SNRPA1, SNRPB, SNRPD1, SNRPF, SNRPG, SNX2, SNX3, SORT1, SOSTDC1, SOX6, SPAG5, SPARC, SPC25, SPDL1, SPINT2, SPON2, SPRR2F, SPRY1, SPTBN1, SQLE, SQSTM1, SRM, SRPX, SRSF9, SSBP1, ST6GAL1, STC1, STC2, STIP1, STK26, STK38L, STMN1, STMN2, STOM, STX4, STXBP6, SULF1, SUPT16H, SVIL, SVIP, SYNGR2, SYNPO, SYNPO2, TAC3, TACC3, TAGLN, TAGLN2, TCF12, TCOF1, TDO2, TEK, TENT5A, TERF1, TFDP2, TFPI, TFPI2, TGFB1, TGFB1I1, TGFBI, TGFBR1, TGFBR3, THBS1, THY1, TIMCC, TIMP1, TIMP3, TK1, TM4SF1, TM7SF2, TMBIM6, TMED2, TMEM141, TMEM14B, TMEM151A, TMEM160, TMEM176A, TMEM176B, TMEM37, TMEM59, TMEM88, TMEM97, TMEM98, TMPO, TMSB10, TMSB15A, TMSB4X, TNC, TNFAIP3, TNFAIP6, TNFRSF11B, TNFRSF12A, TNNC1, TNNI1, TNNT1, TNNT2, TOP2A, TPM1, TPM2, TPM3, TPM4, TPRKB, TPT1, TPX2, TRAPPC2L, TRIM24, TRIP13, TROAP, TSC22D1, TSC22D3, TSPAN3, TSPAN5, TSPO, TSTD1, TTC3, TTK, TTN, TUBA1A, TUBA1B, TUBA1C, TUBB, TUBB2A, TUBB2B, TUBB4B, TUBB6, TUSC3, TXN, TXNIP, TYMS, UBE2C, UBE2S, UBE2T, UGP2, UPK3B, USP1, VAMP8, VCAM1, VCAN, VCL, VDAC1, VGLL3, VIM, VLDLR, VMP1, VRK1, WARS1, WASF1, WDR1, WLS, WSB1, YBX1, YIPF5, YWHAZ, ZBED11, ZCCHC24, ZDHHC12, ZEB2, ZFHX4, ZNF704, ZWINT, ZYX
Column: mmc2.xlsx-unique_DE_gene_list_SC1-7-Gene; mmc2.xlsx-unique_DE_gene_list_SC1-7-Gene_1

Genes (23): AKAP12, AURKB, CCNB1, CDCA8, CENPF, CHCHD10, ECT2, FBXO25, GNAI1, KIF20B, KNSTRN, MAPRE1, NEK2, NUDC, NUSAP1, PLK1, PSRC1, RACGAP1, RAD21, SACK1D, TACC3, TUBB2A, VRK1
Column: mmc3.xlsx-qPCR_primers-Gene_Symbol

Paper: PMC10188643 (part 2 of 2)
